Gene lists read by software from the paper's tables and supplementary files (Rummagene). Names were converted to human gene symbols, whatever the organism studied; row order is not kept.

Genes (56): C7, BECN1, METTL18, PAPPA2, MYPN, CDH24, CDH4, ECH1, OR51D1, ARFGAP1, PTPN14, MAP1B, PITHD1, INTS13, TRIM29, VWCE, LAMB2, HAPLN4, SMPD3, SPAG17, CSRP3, DRC11, ZNF483, CC2D1A, FAT4, GAS1, EXOC5, TRIM4, ADRA2B, MRPL44, FMNL2, DNM2, SPECC1, HENMT1, PDS5B, NOTCH3, PLXND1, DIMT1, FGF5, SLC27A6, RAB37, STX19, ZNF766, RPN1, H6PD, CANX, PFAS, DNAJB4, CHTF18, UGT2A3, MCM5, DOK5, DNAH8, GBA1, GCH1, YEATS2
Column: supp_mcs.a002766_Supplemental_Tables.docx-0-Gene
Caption: Supplemental Material

Genes (6): JUND, REST, RAD21, PROM1, FOS, JUN
Column: supp_mcs.a002766_Supplemental_Tables.docx-2-CTCF
Caption: Supplemental Material

Genes (5): SETDB1, POLR2A, SUPT20H, JUND, MAFK
Column: supp_mcs.a002766_Supplemental_Tables.docx-2-MAFF
Caption: Supplemental Material

Genes (6): USF1, EP300, FOXA1, EBF1, TCF7L2, TCF12
Column: supp_mcs.a002766_Supplemental_Tables.docx-2-SPI1
Caption: Supplemental Material

Genes (7): STAT3, MYC, E2F4, USF2, MAX, USF1, CEBPB
Column: supp_mcs.a002766_Supplemental_Tables.docx-2-SMC3
Caption: Supplemental Material

Genes (7): ATF3, CHD2, FOSL2, ZBTB33, TBP, RFX5, SP2
Column: supp_mcs.a002766_Supplemental_Tables.docx-2-NR3C1
Caption: Supplemental Material

Genes (6): GABPA, ELF1, RCOR1, SIX5, BRCA1, BCL3
Column: supp_mcs.a002766_Supplemental_Tables.docx-2-SIN3AK20
Caption: Supplemental Material

Genes (7): SETDB1, EP300, FOS, ATF3, FOSL2, STAT3, JUN
Column: supp_mcs.a002766_Supplemental_Tables.docx-3-Gene
Caption: Supplemental Material

Paper: PMC5983176
